Gene lists read by software from the paper's tables and supplementary files (Rummagene). Names were converted to human gene symbols, whatever the organism studied; row order is not kept.

Genes (85): GSTP1, CYP2E1, CYP1A2, CYP2B6, SPP1, CYP27A1, MMP2, STAT1, HSPB1, CXCL12, PARP1, NFKBIA, KRT19, CD9, TOP2A, CLDN4, IL2, GSK3A, EGFR, CYP2C9, ERBB3, IGFBP3, CTNNB1, VEGFA, APOE, TNFSF11, MMP3, HSPA4, RAF1, CDKN1A, MAPK1, MGMT, CCNA2, CYP2C8, TGFA, ESR1, PLAU, CDK4, SERPINE1, MYC, CAT, SLC2A2, AR, FEN1, HSPA8, CYP3A4, HSPA5, CA1, RB1, TNFSF10, CA2, ERBB2, MMP9, ERCC1, PCNA, COL1A1, IRF1, PLG, CCND1, SRC, RASSF1, IGF2, SHC1, E2F1, ABCG2, MT1F, XPC, BAX, BIRC5, SOD1, HAS2, EGF, ABCB1, PTK2, FN1, VIM, TP53, PIK3CA, HSP90AA1, ICAM1, PTGS2, COMT, FOS, CASP3, SOD2
Column: fphar-10-01185.nxml--Gene_name
Caption: the detailed information of the 86 targets of ZJP on HCC was shown in **Table 3**  Targets of ZJP on HCCMAPK1PIK3CARAF1TP53CCND1EGFRNFKBIACDKN1AEGFMYCSRCFOSCASP3CDK4CTNNB1RB1STAT1VEGFAE2F1ERBB2PTK2BAXSHC1MMP9PTGS2FN1ICAM1HSPA8TGFACXCL12IL2MMP2RASSF1TNFSF10CCNA2HSP90AA1TNFSF11BIRC5CYP1A2CYP2E1ESR1HSPB1PCNAPLAUSERPINE1COL1A1Cxcl2ERBB3GSTP1MMP3SPP1ARCATCLDN4CYP2B6CYP3A4IGFBP3IRF1SLC2A2SOD1VIMABCB1COMTFEN1GSK3AHSPA5IGF2PARP1PLGSOD2ABCG2APOECA1CA2CD9CYP27A1CYP2C8CYP2C9ERCC1HAS2HSPA4KRT19MGMTMT1FTOP2AXPC

Paper: PMC6795061
